Paper: PMC8719589
Gene lists read by software from the paper's tables and supplementary files (Rummagene). Names were converted to human gene symbols, whatever the organism studied; row order is not kept.

Column: Data_Sheet_1.docx-0-Gene
Caption: for the review of the literature. The exact search terms are listed in the **Supplementary Materials**  Click here for additional data file
Genes (79): A1BG, AHSG, ALB, APCS, APOA1, APOA2, APOA4, APOC1, APOD, B2M, C1QB, C1R, C2, C4A, C4B, C5, C6, C7, C9, CFHR3, CILP2, CLEC3B, COL18A1, COMP, CP, CRP, CST3, ECM1, F12, F9, FBLN1, FCN2, FGA, FGB, FGG, FLNA, GP5, GPLD1, GSN, HP, HRG, HSPA5, IHH, ITIH3, ITIH4, KNG1, LBP, LGALS3BP, LPA, LRG1, LTF, LUM, ORM1, PFN1, PI16, PIGR, PLG, PRG4, PZP, RBP4, S100A12, S100A8, S100A9, SAA1, SAA2, SERPINA1, SERPINA3, SERPINA4, SERPINA6, SERPINF2, TAGLN2, TF, THBS1, TKT, TTR, TUBB4B, VCL, VIM, VWF

Column: Data_Sheet_1.docx-1-Gene
Caption: for the review of the literature. The exact search terms are listed in the **Supplementary Materials**  Click here for additional data file
Genes (78): AHSG, ALB, APCS, APOA2, APOA4, APOD, APOM, ATRN, B2M, C1QB, C1R, C2, C4A, C4B, C5, C6, C9, CFD, CFHR3, CILP2, CLEC3B, CNDP1, COMP, CP, CRP, CST3, ECM1, F10, F12, F9, FBLN1, FCGR3B, FGA, FGB, FGG, FLNA, GPLD1, GSN, HP, HRG, IGFALS, IGFBP3, ITIH3, KNG1, LBP, LGALS3BP, LMNA, LPA, LRG1, LTF, LUM, MBL2, ORM1, PDLIM1, PFN1, PI16, PIGR, PKM, PLG, PROC, PZP, RBP4, S100A12, S100A9, SAA1, SAA2, SERPINA1, SERPINA3, SERPINA4, SERPINA6, SERPINF2, TAGLN2, TF, THBS1, TTR, TUBB4B, VCL, VWF

Column: Data_Sheet_1.docx-2-Gene
Caption: for the review of the literature. The exact search terms are listed in the **Supplementary Materials**  Click here for additional data file
Genes (73): AHNAK, AHSG, ALB, APCS, APOA1, APOA2, APOA4, APOC1, APOC3, APOC4, APOD, APOF, AXL, C2, C3, C4B, C4BPA, C5, C6, C9, CD14, CETP, CFB, CFHR2, CFI, CILP2, CLEC3B, COL6A3, COMP, CPN1, CPN2, CST3, ECM1, F9, FBLN1, FCN2, FGA, FGB, FGG, FLNA, GPLD1, GSN, HRG, HSPA5, ITIH3, KNG1, LGALS3BP, LRG1, LTF, LUM, MASP1, PF4, PFN1, PI16, PIGR, PRG4, RBP4, S100A12, S100A8, S100A9, SAA1, SAA2, SELL, SERPINA3, SERPINF2, SERPING1, SPARC, TAGLN2, TF, THBS1, TTR, VIM, VWF

Column: Data_Sheet_1.docx-3-Gene
Caption: for the review of the literature. The exact search terms are listed in the **Supplementary Materials**  Click here for additional data file
Genes (13): APCS, CA1, CPN2, F12, FBLN1, GRN, HBB, HBD, MASP1, MYH9, MYL3, PLG, PON1

Column: Data_Sheet_1.docx-4-CPN2
Caption: for the review of the literature. The exact search terms are listed in the **Supplementary Materials**  Click here for additional data file
Genes (6): APCS, CA1, FBLN1, MASP1, PLG, PON1

Column: fneur-12-713124.nxml--Unnamed_0
Caption: to stroke and to integrate the current knowledge with our findings (as shown in **Table 3**)  Literature searchCPN2FXIIPLGMASP-1APCSPON1CA1FBLN1PGRN/GRN
Genes (6): APCS, CA1, CPN2, FBLN1, PLG, PON1
